Paper: PMC12128336 (part 5 of 7)
Source: Rummagene, which extracts columns of genes from supplementary tables. Genes are given as human symbols even where the study used another organism, and not in the table's order.

Column: 44342_2025_46_MOESM2_ESM.xlsx-Supp_Table3B-Gene_expression_network_analysis_identified_CDK1_and_KIF11_as_possible_key_molecules_in_the_development_of_colorectal_cancer_from_normal_tissue
Genes (314): ACTR10, ACTR2, ACTR6, ADGRL4, AEBP1, AFF4, AFTPH, AGAP5, AHCTF1, AIF1, AKAP11, ALG6, ANKRD13C, ANLN, AP3S1, ARHGAP5, ARID4B, ARL5B, ARL8B, ARPC3, ASB3, ASNSD1, ATG4C, AZI2, AZIN1, BCLAF1, BIRC2, BLOC1S6, BNC2, BRD10, BRIX1, BUB1B, BZW1, C1D, C1S, C2orf69, CAMSAP2, CAPZA1, CASP8AP2, CCDC82, CCP110, CD2AP, CD4, CD93, CDC27, CDC5L, CDC73, CDK1, CENPC, CENPQ, CEP295, CEP350, CEP63, CEP83, CETN3, CHD1, CLEC7A, CNN1, COL4A2, COL5A2, COL8A1, COPE, COPS2, COPS8, CORO1B, CUL4B, CWC22, DCUN1D1, DDX18, DDX3Y, DEPDC1, DHX36, DIS3, DIXDC1, DNAJC2, DNAJC21, DNAJC25, DNTTIP2, DORIP1, DR1, DTWD1, E4F1, EFEMP2, EMC2, EMILIN1, EOGT, EPS15, EVI2A, EXOC5, FAM76B, FASTKD3, FBN1, FBXL7, FBXO28, FBXO45, FCHO2, FCRL5, FHIP2A, FPR3, FSTL1, G2E3, GABPA, GEMIN6, GMFB, GNB4, GOLGA4, GOLT1B, GPALPP1, GRSF1, HAVCR2, HERC4, HMMR, ICE2, IFT80, IKZF1, IL1R1, INTS6, ITSN2, JAM3, KANSL1L, KIF11, KPNA4, KRIT1, KRR1, LAIR1, LARP4, LRCH3, LUM, MAP3K2, MAP4K5, MARCHF7, MATR3, MBTD1, MED6, METTL14, MFSD8, MIER1, MIS18BP1, MKLN1, MMGT1, MOB1A, MOB4, MON2, MPDZ, MPHOSPH10, MRC2, MRGPRF, MRPL42, MRPS34, MSRB3, MTREX, NAA15, NDC80, NDUFA13, NDUFA5, NDUFS7, NDUFS8, NIFK, NIPBL, NOP58, NUDCD1, NUF2, ODR4, OPA1, OSBPL8, OSMR, PAPOLG, PCNP, PDCD10, PDS5A, PHF6, PHIP, PHTF2, PIGW, PIK3C3, PIK3CA, PIK3R5, PIKFYVE, PKN2, POLK, POLR2I, POLRMT, POT1, POTEE, PPIAL4G, PPP1R12A, PPP2R5E, PPP4R2, PPP4R3A, PPP6C, PRKCI, PSMA4, PTPN11, PTPN12, RAB11B, RB1CC1, RBAK, RBBP6, RBIS, RBM12B, RBM25, RBM34, RBMX2, RC3H1, REEP3, RIMOC1, RPAP3, RPF2, RPL18A, RPL21, RPS6KB1, RWDD4, SACM1L, SCAMP1, SCP2, SCYL2, SDC2, SECISBP2L, SELENOF, SENP2, SENP6, SEPTIN7, SGCD, SHE, SHOC2, SLU7, SMAD5, SMARCA5, SMC4, SMC5, SMCHD1, SNX13, SPARC, SPART, SPAST, SPI1, SPIN2A, SRBD1, SREK1, SRSF3, SSB, STARD8, STK3, STX12, STX17, STXBP3, SUMO1, SUZ12, SVIP, SYNPO2, TAF2, TAGLN, TAOK1, TBC1D10C, TBK1, TCF4, THAP6, TIE1, TIMM9, TLK1, TMTC3, TOP2B, TOPORS, TRAPPC5, TRAPPC6B, TRIM33, TRIP11, TRPM7, TRUB1, TTC33, TTF1, TUBA4B, TWF1, UBA6, UBE2V1, UBE3A, UBLCP1, UBN2, UBR3, UBXN7, UPF2, USP1, USP15, USP16, USP33, USP34, USP8, VIM, VPS26A, VPS54, WDR24, WDR36, XAB2, XPO1, XRN1, YIPF6, ZBTB11, ZBTB41, ZEB1, ZEB2, ZFP91, ZFYVE16, ZMYM6, ZNF148, ZNF24, ZNF518A, ZNF567, ZNF638, ZNF644, ZNF700, ZNF776, ZNF800, ZNF91, ZNF92

Column: 44342_2025_46_MOESM2_ESM.xlsx-Supp_Table3B-Unnamed_4
Genes (223): ABCE1, ABHD17A, ACTG2, ACTR2, ACTR6, ADAMTS5, AEBP1, AFF4, AGAP5, AGAP6, AHCTF1, AMD1, AMOTL1, AP3M1, ARFIP1, ARHGAP11A, ARL5A, ASB3, ASNSD1, ATG4C, ATP5F1D, BASP1, BCLAF1, BLOC1S6, BLZF1, BNC2, BRD10, C1D, C5orf22, CALD1, CARD8, CASP8AP2, CBX3, CCDC66, CCDC82, CCNT1, CCP110, CCR1, CD2AP, CD86, CDC42, CDC5L, CDC73, CDH5, CDK1, CEP295, CEP350, CEP63, CEPT1, CETN3, CFH, CLIP4, COL12A1, COL15A1, COL1A2, COL3A1, COL6A2, COL6A3, COPS2, COPS8, CSTF3, CUL4B, CWC22, DCN, DCUN1D1, DDX18, DEPDC1, DNAJC2, DNAJC24, DNTTIP2, DR1, DTWD1, DUS4L, ECT2, EDARADD, EHBP1, EIF3E, EMC2, EMCN, EMILIN1, EPS15, ERCC6, EVI2A, EXOC5, FAM76B, FBN1, FBXL7, FERMT2, FHIP2A, FKBP7, FLRT2, FSTL1, GABPA, GGPS1, GMFB, GOLGA5, GPALPP1, GTF2B, H4C12, HAUS1, HAUS3, HELZ, HERC4, HMMR, IFT80, IKZF5, IRF4, ITGB2, ITSN2, KATNBL1, KDM5D, KIF20B, KPNA4, KRIT1, KRR1, LAPTM5, LARP4, LDB2, LDB3, LIG4, LRCH3, LUM, LYRM7, LYSMD3, MAP4K5, MARCHF7, MATR3, MCC, MIB1, MIS18BP1, MKLN1, MOB1A, MON2, MPDZ, MPHOSPH10, MRPL42, MRPL50, MRPL55, MYL9, MYO1F, NAA15, NAA25, NBPF14, NCKAP1, NCKAP1L, NDC80, NDUFA13, NIPBL, NUP58, OSGIN2, PABPC3, PAPOLA, PAPOLG, PCNP, PDCD10, PHF6, PHIP, PHTF2, PIK3C3, PIKFYVE, PKN2, POLR2K, POT1, PPIAL4G, PPIG, PPIP5K2, PPP4C, PRKCI, PXDN, RAB11B, RAB34, RAP2C, RASAL3, RBIS, RBM12B, RBM25, REXO1, RICTOR, RIF1, RIMOC1, ROCK1, RPAP2, RPAP3, RTRAF, SAMSN1, SASS6, SCYL2, SENP2, SENP6, SFMBT1, SGCD, SMAD5, SPAST, SPDL1, STAU2, STX17, STXBP3, SUZ12, TAGLN, TMEM167A, TRAF3IP3, TRAPPC5, TRIM33, TTK, UBA6, UBXN7, USP15, USP16, USP8, VAMP7, VPS26A, WASHC4, WDR24, XAB2, XPO1, XPO4, ZBTB41, ZEB2, ZNF12, ZNF148, ZNF638, ZNF800, ZNF92

Column: 44342_2025_46_MOESM2_ESM.xlsx-Supp_Table3B-Unnamed_5
Genes (283): ACTA2, ACTR10, ACTR2, ACTR6, ADA2, ADAM12, ADAMTS12, ADAMTS7, ADGRF5, AFAP1L1, AGGF1, AHCTF1, AIF1, AKAP11, AKT2, ALG6, ALKBH8, ALPK1, ANKIB1, ANKRD13C, APBB1IP, APOOL, APPBP2, ARAP2, ARHGAP12, ARHGAP5, ARHGEF12, ARL5B, ARL6, ARL8B, ARPP19, ASNSD1, ASPM, ASPN, ATAD1, ATG101, ATG12, ATM, ATP10A, ATP5PF, ATP6V1A, ATP6V1D, AZIN1, B4GALT7, BACH1, BCAP29, BGN, BIRC2, BRAF, BRD10, BTBD2, BZW1, C1S, C1orf52, C4orf33, C7orf25, CACTIN, CALD1, CAMSAP2, CAPZA1, CCDC117, CCDC8, CCNE2, CD163, CD27, CD2AP, CDC40, CDK1, CDV3, CENPQ, CEP295, CEP55, CEP57, CEP95, CETN2, CFL2, CHCHD3, CHD1, CHD9, CIP2A, CLEC4E, CLMP, CNOT6L, CNRIP1, COL8A1, COPE, COPS8, COX7A1, COX8A, CPEB4, CSDC2, CSNK1A1, CTR9, CTTNBP2NL, CWC22, CYP7B1, DCAF13, DCP2, DCUN1D1, DDX52, DENND11, DENND4A, DHFR2, DHX36, DLG1, DNAJC24, DNTTIP2, DORIP1, DUS4L, E4F1, EIF1AY, EIF5B, ELMOD2, EMILIN1, EPS15, ESCO1, EXOC5, EXTL2, FAM20A, FBXO28, FCER1G, FGF1, FGF7, FHIP2A, FKTN, FLT4, FRMD6, FSTL1, FZD4, G2E3, GEMIN6, GFM1, GGTA1, GINM1, GOLGA4, GTF2A2, GUCY1B1, H3-5, HAT1, HAUS6, HSPB7, HYCC2, ICE1, IFT80, IL1R1, IMPA1, INSIG2, INTS8, KANSL1L, KIF11, KIF4B, KLHL28, KNSTRN, KRR1, LARP7, LRRC40, LRRC8C, MAD2L1, MAK16, MAP4K5, MBNL2, METTL14, MFSD8, MON2, MPDZ, MPHOSPH10, MRC2, MRPL42, MRPL53, MTF2, MTMR9, MYH11, MZT1, NAA15, NBEAL1, NBPF9, NDUFA13, NDUFS7, NEDD1, NEK7, NIFK, NOC3L, NOP58, NRIP1, NSL1, OARD1, OPA1, OTUD4, PARPBP, PCNP, PCNX4, PDS5B, PHIP, PIK3CA, PIKFYVE, PKN2, POLK, POLR2K, POLR2L, PPP1R12A, PPP4R2, PPP4R3A, PRKCI, R3HCC1L, RAB31, RAD17, RBM12B, RBM25, RBM48, RC3H1, RICTOR, RIF1, RIOK2, RPAP3, RPF1, RSL24D1, RTL5, SCAMP1, SCAPER, SELENOF, SEPTIN7, SF3B1, SFR1, SGO2, SHOC2, SLAMF8, SLC38A2, SMARCA5, SMARCAD1, SMC5, SNX13, SPIN2A, SPOPL, SRBD1, SREK1, SRSF3, SSB, STX12, SUGT1, SUMO1, SUZ12, TASOR, TEFM, TENT2, THAP6, THOC2, TNFRSF17, TRAPPC5, TRAPPC6B, TRIM33, TRIQK, TRPM7, TRUB1, TTF1, TYROBP, UBE2V1, UBR3, UBXN4, UPF2, USP15, USP33, USP8, VCPKMT, VPS26A, WASHC4, WASHC5, XPO1, YIPF6, ZBTB33, ZCCHC7, ZEB1, ZFAND5, ZFP91, ZFYVE16, ZMYM6, ZNF146, ZNF189, ZNF383, ZNF638, ZNF644, ZNF800, ZNF805, ZRANB2

Column: 44342_2025_46_MOESM2_ESM.xlsx-Supp_Table3B-Unnamed_6
Genes (297): A2M, ABITRAM, ACAP2, ADPGK, AFTPH, AGL, AGPS, AHCTF1, AKT3, ALG6, ALMS1, AMMECR1, ANAPC11, ANAPC15, ANAPC4, ANKRD13C, ANTXR1, ARCN1, ARHGAP5, ARID4B, ARL15, ARPC3, ATAD1, ATAD2B, ATG2B, ATG4C, ATP2B1, ATP8B4, BAZ2B, BCDIN3D, BCL6B, BCLAF1, BICC1, BICRAL, BIRC2, BMERB1, BNC2, BPGM, BROX, BZW1, C1D, C2CD5, C4orf33, CAPZA1, CAST, CBLB, CCAR1, CCDC102B, CCDC121, CCDC80, CCDC82, CCP110, CCPG1, CDC27, CDC5L, CDK17, CDK2, CEP135, CEP170, CEP20, CEP290, CEP350, CEP78, CEP83, CFAP97, CGGBP1, CHD1, CILK1, CLASP2, CLMP, CLPP, CLPTM1L, CMPK1, CNN1, COG6, COL18A1, COL8A2, CORO1B, COX16, CPEB4, CPSF2, CPZ, CRBN, CREBRF, CSF1, CWF19L2, CYBB, CYRIB, CYTH4, DBF4, DCAF15, DCPH1, DDX41, DDX6, DEK, DENR, DEPDC1B, DHFR2, DHX29, DHX30, DICER1, DLGAP5, DMXL1, DNA2, DNAJC13, DNAJC2, DNAL1, DPH6, DPP8, DPY19L4, DTL, DUSP11, EDIL3, EFR3A, EIF2AK2, EIF3J, ELMOD2, ETAA1, ETNK1, EVC, EXOC1, EXOSC9, F8A1, FAM161A, FCGR3A, FCRL2, FERRY3, FGFR1OP2, FGR, FHIP2A, FIBIN, FIS1, FNDC1, FPGT, FRK, FRS2, FUT5, FYRD1, FZR1, GDAP2, GIMAP4, GIMAP8, GLCCI1, GLRB, GNB4, GNG12, GNL2, GPD2, GREM1, GUK1, H2AC20, H4C12, HAGH, HDIP1, HNRNPA1L2, HNRNPLL, HSPA12B, HTRA1, IFT56, IFT74, INTS2, IPMK, IQCB1, ITGAL, IWS1, JAM2, JPH2, KANSL1L, KCNJ8, KCNK13, KDM7A, KIF3A, KIN, KLHDC10, KLHL15, KNL1, KPNA1, KRABD5, KTN1, LILRB1, LIN52, LMBR1, LOX, LUC7L3, LZIC, MAGT1, MAP4K3, MBNL1, MCEE, MED21, MED6, MEIS1, METAP2, METTL18, METTL4, MFSD8, MIA2, MIER1, MINDY2, MMAA, MOCS2, MPHOSPH8, MRPL1, MRPL33, MTIF2, MZT1, NADK2, NBR1, NDUFA5, NKAP, NLGN4Y, NSRP1, NUP155, NXT2, OGFOD3, ORAI1, ORC4, OSMR, OTUB1, PALS1, PBRM1, PCNP, PDGFC, PDLIM3, PDZD4, PFKL, PHF14, PHIP, PI4K2B, PIBF1, PIGW, PIK3CA, PLEKHA3, PPP1R12A, PPP2R5A, PPP4R2, PTPRCAP, PZP, QTMAN, RBM12B, RC3H1, REEP3, REL, RESF1, RFLNB, RNGTT, RO60, RPAP3, RPL28, RWDD4, SAMD12, SAMTOR, SCYL2, SDE2, SECISBP2L, SENP1, SFMBT1, SGO2, SLC30A6, SLC35A3, SLC71A1, SMAD5, SMG8, SOS2, SPART, SPDL1, SPTLC1, SRFBP1, STX17, SUZ12, SVIP, TAOK1, TBK1, TGDS, THAP6, THUMPD1, TMEM259, TMEM267, TMTC3, TRAPPC11, TRIM74, UBLCP1, UBXN2B, UBXN7, UGP2, USF3, USP15, USP46, VBP1, VIRMA, VPS26A, VPS54, XPO1, ZFAND6, ZNF124, ZNF326, ZNF845

Column: 44342_2025_46_MOESM2_ESM.xlsx-Supp_Table3B-Unnamed_7
Genes (309): ABRAXAS1, AGAP4, AGO4, AKAP12, ALG10, ALKBH8, ANKRD26, ARID4A, ARL5B, ATG14, ATL2, ATP11C, ATP13A3, AZI2, BANP, BBIP1, BCDIN3D, BLOC1S5, BLTP3B, BRIX1, BZW1, C10orf88, C2orf69, C3orf38, C5orf22, CALU, CAMSAP2, CASTOR2, CCDC112, CCDC66, CCDC82, CCDC90B, CD302, CDC23, CDK1, CEBPZ, CENPK, CEP57L1, CEP78, CHAMP1, CHCHD5, CIP2A, CIRSR, CLASP2, CNOT2, COMMD8, CORO1B, CSGALNACT2, CUL3, CYRIA, DCK, DDX20, DDX6, DENND6A, DENR, DNAJB5, DNAJC21, DNAL1, DYNC1LI1, EAF1, EBAG9, ECM2, EFS, EIF2S1, ELOB, ENTPD1, ERBIN, ETAA1, EVI5, EYA3, FAM3C, FASTKD3, FBXO33, FBXO45, FBXW5, FILIP1L, FKBP8, FNIP2, G3BP2, GALNT1, GAS7, GIN1, GJA1, GLI3, GLMN, GNPDA2, GOLGB1, GRN, GTF2F2, GTF2H3, GXYLT1, H2AC20, HEATR1, HEATR5A, HEATR5B, HHIPL1, HOOK3, HP1BP3, HSPA4, HYCC1, IGFBP5, IL1R1, IMMT, INO80D, IPO8, IREB2, ITGB3BP, JAZF1, JMJD1C, JMY, JRKL, KDR, KEAP1, KIN, KLHL7, KTN1, LILRB4, LIN9, LMAN2, LOXL2, LPAR2, LRRC40, LRRC58, LRRC8B, LSM6, LTN1, MAP1A, MAP4K1, MAP4K5, MARCHF7, METTL8, MFAP1, MFAP3, MFF, MGP, MGRN1, MIS18BP1, MLST8, MMGT1, MORF4L1, MORF4L2, MOXD1, MPEG1, MPHOSPH6, MRAS, MREG, MRPL19, MRPL32, MRPL47, MS4A7, MSH2, MSR1, MTBP, MTREX, NAA30, NAIP, NCAPG, NCLN, NDC80, NDUFB7, NEDD1, NFAM1, NFYB, NHLRC2, NKAPD1, NOL10, NOMO3, NOX4, NPR1, NTAQ1, NUFIP2, NUP35, NUSAP1, ODR4, OPA1, OSBPL11, OSBPL3, PAN3, PCDH17, PCGF6, PDCD1LG2, PDE4D, PGAM4, PLSCR4, PNOC, POGLUT3, POLR2B, POTEE, PPIAL4G, PPP3R1, PRDM2, PREPL, PRKAA1, PSMA4, PSMD5, PTAR1, PTGES3, PTPN12, RAB23, RAB28, RAB8B, RABGAP1, RB1, RBBP8, RBM12B, RBPMS2, RC3H1, RECK, RESF1, RFC1, RFXANK, RHOT2, RIOX2, RNPC3, RPAP2, RPE, RPF1, RPS15, RPS26, RPS4Y1, RRP15, RSBN1, RSF1, RSRC2, RYK, SCFD1, SCLT1, SCP2, SCYL2, SDF2L1, SEC11A, SEL1L, SEPTIN1, SEPTIN10, SEPTIN4, SETD2, SGIP1, SIKE1, SIRT1, SLC1A3, SLC25A32, SLC25A36, SLC30A7, SLU7, SMIM15, SNAI2, SNAPC1, SNX16, SOCS7, SP100, SRP19, SRP54, SRPK2, SSC5D, STAG1, STAM2, STARD8, SUCO, TAF13, TAF1A, TAGLN, TCF4, TET2, THY1, TIMMDC1, TMEM161B, TMEM200B, TMEM260, TOGARAM1, TOPORS, TRIP11, TRMT1L, TRPV2, TSN, TSNAX, TSSC4, TXNL1, UBA52, UBA6, UBE2V1, UBQLN1, UCKL1, USP32, USP47, VBP1, VCAN, VCPIP1, VPS13C, WAC, WBP4, WDR44, XPOT, XRN1, YTHDF3, ZC3H11A, ZKSCAN8, ZMYM6, ZNF148, ZNF235, ZNF280D, ZNF281, ZNF420, ZNF438, ZNF507, ZNF567, ZNF654, ZNF670, ZNRD2, ZSCAN9

Column: 44342_2025_46_MOESM2_ESM.xlsx-Supp_Table3B-Unnamed_8
Genes (198): APC, ATP2B4, BBIP1, BRIX1, C1GALT1, CDC27, CENPC, CFAP97, CHMP2B, CHUK, COPE, COQ10B, CREB1, CWC15, CXXC1, DCLRE1A, DCUN1D1, DDI2, DDX18, DES, DHX29, DNAL1, DUSP11, ENY2, EPG5, EXOC6B, FAM135A, FBXO5, FCHO2, FEZ2, FGFR1, FLRT2, FOXN2, FYTTD1, GCLM, GEMIN6, GIMAP4, GNL3, GOPC, GORAB, GPD2, GRSF1, HEG1, ICE2, IFT74, INTS13, IPO7, IPO8, ITSN2, KEAP1, KIF15, KPNA3, KRAS, LARP7, LDOC1, LPP, LRRC25, LSM3, LSM7, LTV1, LY96, LZTFL1, MAF, MAP2K2, MAP4K3, MIGA1, MINDY2, MKLN1, MLST8, MMADHC, MOSMO, MRGPRF, MRPS10, MRPS28, MTDH, MTR, MTRR, NAA50, NAB1, NAP1L3, NAPEPLD, NBPF15, NDUFA5, NEDD1, NEK4, NFU1, NID1, NIFK, NIPBL, NMI, NOP58, NRP2, NT5C3A, NUDCD2, NUFIP2, OGA, OLFML1, OPA1, OSBPL11, PAFAH1B2, PAK2, PARVG, PCGF6, PDCD1LG2, PDIK1L, PEX13, PFDN4, PHTF1, PICALM, PIEZO2, PLCL1, POLR2G, POLR3K, PPIAL4C, PPWD1, PRKCB, PRPF38B, PSMC6, PTPN11, PURB, QTRT1, RAB3GAP2, RAB8B, RAMP2, REL, REV3L, RLF, RNASE10, RNF20, ROBO4, RPGR, RPL36A, RPL39, RTKN2, SAMD12, SAMD9, SARNP, SASH1, SASS6, SCAI, SDC2, SDCBP, SF3B5, SKA2, SLC30A6, SLC4A7, SMAD1, SMAD5, SMURF2, SOCS4, SPSB3, SRSF3, STRN3, SUB1, SUCO, TAF1B, TAF2, TANK, TAPT1, TBC1D8B, TCAIM, TENM4, TEX10, THAP6, THOC1, THUMPD2, TM4SF18, TMED2, TMED7, TMED8, TMEM167B, TOLLIP, TRAK2, TRO, UBE2H, UBL3, UBTD2, UBXN6, UQCRC1, UTP15, UTP23, VPS54, VSTM4, YES1, ZC3H6, ZDHHC21, ZFAND1, ZMYM1, ZMYM4, ZNF106, ZNF20, ZNF451, ZNF510, ZNF644, ZNF678, ZNF776, ZNF92, ZSCAN21

Column: 44342_2025_46_MOESM2_ESM.xlsx-Supp_Table3B-Unnamed_9
Genes (136): ABRAXAS2, BLOC1S5, C14orf132, CCDC59, CERT1, CNOT4, CYB5R4, EFCAB7, ERGIC2, ESF1, EXOC6, FASTKD1, FGD4, FLRT2, FNIP2, GGT5, GLMN, HMGXB4, ITGA4, ITPR1, KCNMB1, KGD4, KPNA1, KRABD5, KRCC1, LGALS1, LRRCC1, MAD2L1, MARCHF7, MED16, MEF2C, MFN1, MFSD1, MOB4, MSL1, MTMR6, MTREX, MYLK, MYO5A, NBPF15, NDUFA5, NDUFAF4, NEXN, NKAPD1, NPIPB3, NUP153, NUP54, OMA1, OSBPL8, OXR1, PAIP1, PARP11, PCMTD1, PCOLCE, PEG3, PIBF1, PIGB, PIK3C2A, PIKFYVE, PLK4, POLH, PPIAL4G, PPIG, PPP1R15B, PPP2R3C, PRAM1, PRPF40A, PRRC1, PTBP2, PTBP3, PTPN12, PUM2, PUS7, QTRT1, RAB11FIP2, RAB43, RB1CC1, RBM27, RC3H1, RGS18, RHOJ, RIMOC1, RNF150, RNPEPL1, RPF2, RPL21, RPS6KB1, SASH3, SCAI, SCOC, SCP2, SDF2L1, SERPING1, SKA2, SLK, SMC6, SNRNP27, SNX16, SNX2, SOS1, STAM2, STK11, STUB1, TAF5, THAP6, TIMM13, TLK1, TMOD3, TMX3, TOMM70, TRAPPC8, U2SURP, UBE2B, UBE3A, UBLCP1, USO1, USP1, VEZT, VPS13A, WDR33, XRCC4, XRN1, YIPF2, ZBTB41, ZDHHC24, ZFYVE16, ZNF18, ZNF189, ZNF268, ZNF283, ZNF286A, ZNF484, ZNF653, ZNF770, ZRANB1, ZYG11B

Column: 44342_2025_46_MOESM2_ESM.xlsx-Supp_Table3A-1-Unnamed_3
Genes (147): AMOTL1, ANTXR1, AOC3, ARHGAP30, ARHGEF25, ARL8B, ARPC3, AZIN1, BHMT2, BIRC2, BLOC1S6, BNC2, C1D, C1S, CBL, CBX3, CCDC59, CD37, CD3E, CDC42, CEP350, CEP63, CETN3, CLIP4, CNN1, COL15A1, COL1A1, COL6A2, COL8A1, COMMD8, COPS2, COX6A1, COX8A, CSNK1A1, CTBS, CTNNAL1, DCUN1D1, DDR2, DDX3Y, DEPDC1, DHX36, DIXDC1, DOCK2, DOK2, DZIP1, EHBP1, EIF4G2, EMILIN1, ENY2, EOGT, EXOC5, FAT4, FBLN1, FBXL7, FBXO28, FERMT2, FGFR1, FHL1, FIS1, FKBP7, FLRT2, FSTL1, GAS7, GLI3, GOLGA4, GRPEL2, GRSF1, GTF2B, GUCY1B1, HAND2, HCLS1, HMMR, INO80D, INTS6, KDM5D, KIF20B, LAPTM5, LDB2, LIX1L, LMOD1, LUM, MAB21L2, MCC, MMGT1, MPDZ, MRGPRF, MSRB3, MTFR1, MXRA8, MYLK, NAA15, NAP1L3, NDUFS7, NDUFS8, NIPBL, PAPOLG, PCNP, PHIP, POLK, PPP1R12A, PRELID1, PRRC2C, PTPRC, PXDN, RBAK, RBBP6, RBIS, RBM25, RBM41, RBMX2, REXO1, RINT1, RNF11, RPL18, RPL18A, RPS11, RPSA2, RTL5, SGCD, SLC22A17, SMNDC1, SNX2, SPART, SPOCK1, SYNPO2, SYT11, TAGLN, TBC1D10C, TCF4, TIE1, TLR10, TMEM161B, TNS1, TPR, TRAF3IP3, TRAM1, TTC33, TWF1, TXN2, UBE2V1, UQCR10, USP8, VIM, VPS26A, ZEB1, ZFY, ZNF189

Column: 44342_2025_46_MOESM2_ESM.xlsx-Supp_Table3A-1-Unnamed_4
Genes (84): A2M, ACTR6, ADAMTS7, APBB1IP, ARHGEF25, ARPP19, AXL, BIRC2, BNC2, BOC, BTK, C1orf52, C7orf25, CALD1, CASQ2, CCDC8, CD79A, CEP55, CFL2, CIAO2A, CLIP3, CMPK1, COLEC12, COPS8, COX7A1, CTDSPL2, CTSK, DIMT1, DNAJB4, EIF1AY, ENOX1, FGD5, FGF1, GNB4, GREM1, GUCY1B1, HHIPL1, HMMR, HSD17B6, IKZF1, IL10RA, KCNE4, KIF11, KRR1, LAYN, LIX1L, LRCH2, MAB21L2, MITF, MPDZ, MRPL42, MYH11, MYO1G, NDUFA6, NDUFB3, NUDCD1, PABPC4L, PDCD10, PXDN, RBM43, RBMX2, RPS25, RPS5, RTL5, SDAD1, SIL1, SIVA1, SLAMF8, SLC22A17, STX11, SYNC, THOC2, TMEM68, TRAPPC5, TSHZ3, TSPYL5, TTF1, UBA6, UBE2W, UPF2, UQCC3, UTY, ZEB1, ZFP91

Column: 44342_2025_46_MOESM2_ESM.xlsx-Supp_Table3A-1-Unnamed_5
Genes (49): AKT3, ARPC3, BZW1, CAPZA1, CCDC90B, CCR5, COL18A1, COL5A3, CPZ, CSF2RB, DNAJC25, DTL, EVC, FAM180A, FGD2, FGFR1OP2, FHL1, GLCCI1, GLRB, GNB4, GREM1, HSPB8, ITGAL, KNL1, LILRB1, MEIS1, MINDY2, MOXD1, NLGN4Y, NUDT22, ORC4, OSMR, OXLD1, PDGFC, PFKL, PNMA8B, QKI, RAB6A, RCN2, SALL2, SCYL2, SPART, SSR3, SYNM, TMEM69, TRPC1, UQCRB, VPS26A, ZCCHC10

Column: 44342_2025_46_MOESM2_ESM.xlsx-Supp_Table3A-1-Unnamed_6
Genes (29): AKAP12, AZI2, BLTP3B, C3orf38, CEP78, ECM2, HHIPL1, JAZF1, LILRB4, LOXL2, MAP4K1, MGP, MORF4L1, MRPL53, NDC80, NFYB, PLSCR4, PTPN12, RECK, RPE, RPF1, RPS4Y1, RTN3, SETD2, SGIP1, SNAI2, STARD8, SYNPO2, VGLL3

Column: 44342_2025_46_MOESM2_ESM.xlsx-Supp_Table3A-1-Unnamed_7
Genes (16): ATP2B4, BRIX1, CHMP2B, DCLRE1A, LDOC1, LRRC25, NAP1L3, NMI, PIEZO2, PRKCB, PURB, RTKN2, THOC1, TRAK2, TRO, ZC3H6

Column: 44342_2025_46_MOESM2_ESM.xlsx-Supp_Table3A-1-Unnamed_8
Genes (14): EXOC6, FLRT2, KRCC1, LGALS1, MEF2C, NEXN, NKAPD1, PRAM1, RNF150, RNPEPL1, SASH3, TAF5, TMOD3, ZRANB1

Column: 44342_2025_46_MOESM2_ESM.xlsx-Supp_Table3A-1-Unnamed_9
Genes (8): ADGRL2, CEP20, MASTL, NDUFB5, PKD2, PLPP7, SPARCL1, ZFP1

Column: 44342_2025_46_MOESM2_ESM.xlsx-Supp_Table3A-1-Unnamed_10
Genes (8): CRIPT, NMD3, NUF2, PLXNA4, RCN3, SGCE, SYT11, ZYG11B

Column: 44342_2025_46_MOESM2_ESM.xlsx-Supp_Table3B-1-Unnamed_3
Genes (118): ABCE1, ACTG2, ADGRD1, AKAP11, ANAPC11, APC, ARHGAP11A, ARHGAP30, ARHGEF15, ARMCX1, ASH1L, ATP5F1D, ATRX, BCCIP, BOD1, BOD1L1, BTF3L4, BUB1, BUB1B, C11orf58, C18orf32, CALD1, CALM2, CAV2, CC2D1A, CDC42BPB, CDK1, CEP170, CHUK, CKAP2L, CLIP4, CLPP, CNIH1, COL1A2, COL4A1, COL4A2, COL6A3, COMMD8, DCN, DEPDC1, DMD, DNAJC24, DPYSL3, EAPP, EBAG9, EFEMP2, EIF3E, EPN1, FERRY3, FHL3, GOLGB1, GPN3, GPRC5B, GSK3A, GSS, KATNAL1, KDM5D, KIAA1671, KIF11, LAIR1, LATS1, LEMD2, LILRB4, LSM2, LST1, MAP4, MAST3, MICU2, MISP, MMRN2, MRPL13, MVP, MXRA8, MYCBP, NDUFB7, NEXN, NFAM1, NKAPD1, NPR2, NUP35, PALLD, PBK, PBRM1, PCNP, PDCD10, PDGFRB, PGGT1B, PHIP, PIGY, POGZ, PSMA1, PSMD10, PTBP1, PTPRCAP, RALY, RHOQ, RPAP3, RPL8, RSL24D1, SAMTOR, SEMA3A, SERPING1, SLK, SMARCA1, SRSF7, SSB, SUB1, TGFB1I1, TMEM236, TMEM267, TPM2, TRIM23, TUG1, TXNDC9, TYROBP, UBA3, UQCC3, ZGPAT

Column: 44342_2025_46_MOESM2_ESM.xlsx-Supp_Table3B-1-Unnamed_4
Genes (71): ADARB1, AMIGO2, AMN1, ANO6, AP2A1, ARFIP1, ARID3B, ATG12, ATRX, BBX, BMERB1, BMP1, CCNH, COL15A1, COL6A1, COL6A3, COMTD1, CSRP1, CYTH4, DEPDC1, DLGAP5, DMAC2L, DNAAF9, DNAJB5, E2F8, EIF1AY, ELOB, ERCC8, FERMT2, FEZ1, FGF10, FSTL1, GATA3, GDF11, HMMR, IL10RA, KANK2, KIF23, KMT2C, LCK, MCAM, MED13L, NBEA, NFAT5, NIPBL, PAK1IP1, PCMT1, PPP3CB, PTPN23, RAB11FIP2, RAB18, RCBTB1, RCN2, RGS19, RLIG1, RPLP0, RPRD1A, RPS27L, SEC62, SERPINF1, SLC71A1, SRP72, STX18, TANK, TMEM218, TNXB, TTC7B, UBE2D3, USP47, ZDHHC17, ZZZ3

Column: 44342_2025_46_MOESM2_ESM.xlsx-Supp_Table3B-1-Unnamed_5
Genes (44): ACVR1, ADAT3, AP1B1, ARHGAP11A, ARPC3, CAP2, CCNC, CCSER2, CLIC4, CMYA5, DCLRE1A, DICER1, DOK2, DPY19L4, EEF1E1, EHD2, EMP3, EPHA6, FBXO17, FNDC5, HJURP, HSPB7, MAMLD1, METAP2, NMD3, NUDT22, P2RY8, PCLAF, PDLIM3, PEX13, PIK3C2A, PTAFR, RNF139, RPL13A, RPS4Y1, RSL24D1, SEMA3A, SLC39A6, SON, ST6GALNAC5, TEAD1, TRAF3IP3, VCAN, ZBTB26

Column: 44342_2025_46_MOESM2_ESM.xlsx-Supp_Table3B-1-Unnamed_6
Genes (26): ARMC1, ARMC10, ARPP19, BCHE, CCDC126, CEP350, CNTN1, CYB5R4, DTNA, EMILIN1, FIBIN, IER3IP1, JAZF1, KLHL42, NCAPG, NFIA, NUF2, OLFML3, PRNP, PTGIS, SEC62, SP140, SPI1, TOP2A, USP9Y, UST

Column: 44342_2025_46_MOESM2_ESM.xlsx-Supp_Table3B-1-Unnamed_7
Genes (21): BLTP1, CCDC91, CFAP36, DDR2, EML1, KLHL5, LDLRAD2, LYPLA1, MTMR9, MTURN, NKAPD1, NUSAP1, PCDHB12, RAI2, RDX, SGO1, SHISA4, SMARCE1, SPARC, TMBIM4, TPX2

Column: 44342_2025_46_MOESM2_ESM.xlsx-Supp_Table3B-1-Unnamed_8
Genes (15): CC2D2A, COPS2, EHBP1, FHL1, MED21, MEGF8, NFYB, OSGIN2, PCDHB6, SETD2, SPARC, SPC25, STAC, TCEAL4, TLN1

Column: 44342_2025_46_MOESM2_ESM.xlsx-Supp_Table3B-1-Unnamed_9
Genes (10): CRYZL1, DZIP1, MRPL13, MYLK, PGBD1, PTPRM, STMN3, STX2, TUB, VCL

Column: 44342_2025_46_MOESM2_ESM.xlsx-Supp_Table3B-1-Unnamed_10
Genes (5): FGF13, GGPS1, RNF180, SETBP1, SETD1B

Column: 44342_2025_46_MOESM2_ESM.xlsx-Supp_table4-Gene_expression_network_analysis_identified_CDK1_and_KIF11_as_possible_key_molecules_in_the_development_of_colorectal_cancer_from_normal_tissue
Genes (571): ABCE1, ABI2, ABT1, ACADS, ACAP1, ACTA2, ACTN1, AKT3, AMOTL1, ANAPC11, ANK2, ANKRD52, ANKS4B, ANXA6, AOC3, AP1M2, AP1S2, APBB1, APPL2, ARF5, ARHGAP25, ARHGAP27, ARHGAP30, ARHGEF16, ARHGEF25, ARHGEF26, ARMC1, ARMCX1, ASF1B, ASH1L, ASIC1, ATCAY, ATG5, ATP13A1, ATP2B4, ATP5IF1, ATP5MC3, ATP5MJ, ATP5PB, ATP5PF, ATRX, B3GALNT1, BAG2, BAG6, BAHD1, BANF1, BBS10, BMERB1, BOD1, BOD1L1, BPTF, BRK1, BTF3L4, C11orf58, C18orf32, C1orf216, C22orf39, C3orf18, CACNA1H, CADM4, CALD1, CAMSAP3, CAP2, CAPZA2, CARD11, CAVIN1, CBLC, CBY1, CCDC69, CCNA2, CCNB1, CCNB2, CD19, CD22, CD53, CD81, CDCA5, CDH1, CDHR5, CDK4, CDKN2B, CEP170, CETN2, CFL2, CGN, CHCHD1, CHD8, CHST10, CIAO2B, CLASP1, CLEC16A, CLIP3, CLIP4, CNIH1, CNRIP1, COA6, COL21A1, COL4A1, COL6A1, COMMD10, COMMD3, COPS3, COPZ2, COX4I1, COX6B1, COX7A2, COX7B, COX7C, COX8A, CPED1, CPTP, CRBN, CSPG4, CSRP1, CTDP1, CTIF, CTNNA2, CUEDC1, CWC15, DACT3, DCBLD2, DCHS1, DCLK1, DCN, DDR2, DENND5A, DHRS11, DIP2C, DMD, DMPK, DNAJC24, DNAJC8, DNER, DOCK3, DOLPP1, DPT, DPY30, DPYSL3, DSTN, DTX3, DZIP1, EAPP, EBF4, EBNA1BP2, EEF1A1, EEF1B2, EFS, EHBP1, EHD2, EID1, EIF1AY, EML1, EPM2A, EPN1, ERGIC2, ERH, ESRRA, EVC, F11R, FAM204A, FBXO17, FERMT2, FEZ1, FGFR1, FHL3, FKBP10, FKBP7, FLNA, FOXM1, FUNDC2, FXYD6, FYCO1, FZD5, GABARAPL2, GAK, GAP43, GBF1, GCN1, GET3, GINS2, GLI2, GLI3, GNAO1, GOLGA7, GOLGB1, GPM6B, GPSM3, GRB10, GRIK3, GRIK5, GTF3C1, GUCY1A1, HECTD2, HECTD4, HERC1, HERC2, HSBP1, HUWE1, ICA1L, INA, INAVA, INF2, INPP5D, IRAG1, ITGA7, ITGAL, ITPR1, JAZF1, JCAD, JPH2, JPT1, JUP, KANK2, KATNAL1, KBTBD3, KCNMA1, KDF1, KGD4, KIAA1671, KIF13B, KIF1A, KIF5A, KIFC1, KIZ, KLHL23, KMT2A, KMT2C, LAMA4, LAMA5, LAMB2, LAMC1, LAMTOR1, LAMTOR5, LARP6, LASP1, LCK, LCP1, LENG8, LGALS3, LHFPL6, LIMA1, LIMD2, LIMS2, LIX1, LLGL2, LMAN2, LMO3, LMOD1, LRCH2, LSM2, LTAP1, LTBP3, LYPLA1, LZTS2, MACF1, MAD2L1, MAP3K20, MAP3K3, MAP4, MAP4K1, MARK2, MARVELD3, MAST2, MBNL2, MCAM, MCM3AP, MCM7, MED12, MEIS2, MINK1, MLX, MOCS2, MORF4L1, MPDU1, MPP2, MRPL1, MRPL13, MRPL22, MRPL32, MRPL40, MRPL52, MRPS12, MS4A1, MTR, MTSS2, MTURN, MVP, MYH11, MYH14, MYL12B, MYL9, MYO18A, MYO7B, MYOCD, NACAD, NAP1L3, NBEA, NCAPH, NCOR1, NCS1, NDUFA1, NDUFA2, NDUFA6, NDUFA7, NDUFA9, NDUFB6, NDUFS3, NECAB1, NEK7, NEXN, NFATC4, NGEF, NHERF1, NHP2, NHSL3, NIBAN1, NKAPD1, NLGN2, NMD3, NME1, NOC2L, NPR2, NPTXR, NR2F6, NRP2, NRXN1, NSG2, NUDCD2, NXN, OSTC, PALLD, PBX3, PCNX3, PCSK7, PDCD11, PDCD2, PDE2A, PDLIM3, PDLIM7, PDZD4, PDZRN3, PDZRN4, PEG3, PELI3, PEX2, PFDN5, PGM5, PHF5A, PHLDB2, PHOX2B, PHRF1, PILRB, PIP4K2B, PIP4P2, PIP5K1C, PIRT, PITPNM1, PKD2, PLEKHJ1, PLP1, PODN, POGZ, POLE3, POLR2K, POPDC1, POPDC2, POU6F1, PPFIBP1, PPIL1, PPP1CA, PPP1R12B, PPP1R16A, PPP3CB, PRICKLE2, PRKCD, PRKCZ, PRNP, PRPF8, PRR14L, PRRC2C, PRRG2, PSD, PSMA1, PSMA2, PSMA5, PTBP2, PTGS1, PTPRCAP, PTPRF, PTPRM, PTPRN, PYGM, QKI, RAB11FIP1, RAB11FIP2, RAB23, RAB34, RAI2, RAN, RAP1A, RASAL3, RASSF8, RBFOX2, RBM47, RBPMS, RBPMS2, RBX1, RERG, REV3L, RHOJ, RIMKLB, RLIG1, RND2, RNF150, RNF181, ROR2, RPL15, RPL18, RPL19, RPL32, RPL35, RPLP0, RPRD1A, RPS11, RPS13, RPS21, RPS3A, RPS6, RPS6KA1, RRBP1, RREB1, RSL24D1, RTL5, RTN1, RUSC2, RYK, SALL2, SARNP, SASH3, SCAF1, SCN7A, SCRN1, SELENOM, SELENOT, SEMA3A, SEMA4C, SEPTIN1, SETBP1, SF3B5, SGCE, SGK2, SH2D7, SH3BGRL, SIPA1L3, SKP1, SLC16A2, SLC24A3, SLC41A1, SLIT3, SMARCA1, SMARCA4, SNAP25, SNAPIN, SNRPB2, SNRPD2, SNRPE, SOBP, SON, SORBS1, SORBS2, SORCS1, SOX10, SOX15, SPEG, SPINT1, SRP14, SRP9, SRPX, SSR2, ST14, STAT5B, STK16, STX2, SUB1, SULF1, SVIL, SYDE1, SYNGR1, SYT1, SYT11, TACC1, TAF9, TAOK2, TCEA2, TCEAL1, TCEAL4, TCF7L1, TGFB1I1, TGFBR3, THOC7, TIMM8B, TIMP2, TJP3, TMC8, TMEM126A, TMEM126B, TMEM130, TMEM131, TMEM14B, TMEM200B, TMEM218, TMEM219, TMEM236, TMEM267, TMEM35A, TMEM47, TMOD2, TNFSF12, TNK1, TNS1, TOMM22, TOMM5, TOMM6, TPR, TRAPPC13, TRIM23, TRPS1, TRRAP, TSHZ3, TSPAN18, TSPAN2, TSPYL4, TSPYL5, TTC28, TTC7B, TUBG2, TUSC2, UBA3, UBE2Q2, UBR4, ULK2, UQCC3, UQCR10, USH1C, USP9Y, UTP11, VBP1, VILL, VPS25, VSTM4, WDR35, WNK1, WWP2, WWTR1, YLPM1, ZBTB4, ZBTB47, ZCCHC24, ZDHHC17, ZFAND1, ZFHX4, ZMYND11, ZNF25, ZNF32, ZNF511, ZNF532, ZNF614, ZNF853, ZNHIT1, ZNRF2, ZRANB1

Column: 44342_2025_46_MOESM2_ESM.xlsx-Supp_table4-Unnamed_1
Genes (289): ACTR10, ACTR2, ACTR6, ADGRL4, AEBP1, AFF4, AFTPH, AGAP5, AHCTF1, AIF1, AKAP11, ALG6, ANKRD13C, ANLN, AP3S1, ARHGAP5, ARID4B, ARL5B, ARL8B, ARPC3, ASB3, ATG4C, AZI2, AZIN1, BCLAF1, BIRC2, BNC2, BRD10, BRIX1, BUB1B, BZW1, C1D, C1S, C2orf69, CAMSAP2, CAPZA1, CASP8AP2, CCDC82, CCP110, CD2AP, CD4, CD93, CDC27, CDC5L, CDC73, CENPC, CENPQ, CEP295, CEP350, CEP63, CEP83, CETN3, CHD1, CLEC7A, CNN1, COL5A2, COL8A1, COPE, COPS2, COPS8, CORO1B, CUL4B, CWC22, DCUN1D1, DDX18, DEPDC1, DHX36, DIS3, DNAJC2, DNAJC21, DNAJC25, DNTTIP2, DORIP1, DR1, DTWD1, E4F1, EMC2, EMILIN1, EOGT, EPS15, EVI2A, EXOC5, FAM76B, FASTKD3, FBN1, FBXO28, FBXO45, FCHO2, FCRL5, FHIP2A, FPR3, G2E3, GABPA, GEMIN6, GMFB, GNB4, GOLGA4, GOLT1B, GPALPP1, GRSF1, HAVCR2, HERC4, HMMR, ICE2, IFT80, IL1R1, INTS6, ITSN2, KANSL1L, KPNA4, KRIT1, KRR1, LARP4, LRCH3, LUM, MAP3K2, MAP4K5, MARCHF7, MATR3, MBTD1, MED6, METTL14, MFSD8, MIER1, MIS18BP1, MKLN1, MMGT1, MOB1A, MOB4, MON2, MPHOSPH10, MRC2, MRGPRF, MRPL42, MRPS34, MTREX, NAA15, NDUFA13, NDUFA5, NDUFS7, NDUFS8, NIFK, NOP58, NUDCD1, NUF2, ODR4, OPA1, OSBPL8, OSMR, PAPOLG, PDS5A, PHF6, PHIP, PHTF2, PIGW, PIK3C3, PIK3CA, PIK3R5, PIKFYVE, PKN2, POLK, POLR2I, POLRMT, POT1, POTEE, PPIAL4G, PPP2R5E, PPP4R2, PPP4R3A, PPP6C, PRKCI, PSMA4, PTPN11, PTPN12, RAB11B, RB1CC1, RBAK, RBBP6, RBIS, RBM12B, RBM25, RBM34, RBMX2, RC3H1, REEP3, RIMOC1, RPAP3, RPF2, RPL18A, RPL21, RPS6KB1, RWDD4, SACM1L, SCAMP1, SCP2, SCYL2, SECISBP2L, SENP2, SENP6, SGCD, SHE, SHOC2, SLU7, SMAD5, SMARCA5, SMC4, SMC5, SMCHD1, SNX13, SPARC, SPAST, SPI1, SPIN2A, SRBD1, SREK1, SRSF3, SSB, STARD8, STK3, STX12, STX17, STXBP3, SUMO1, SUZ12, SVIP, SYNPO2, TAF2, TAGLN, TAOK1, TBC1D10C, TBK1, TCF4, THAP6, TIE1, TIMM9, TLK1, TMTC3, TOP2B, TOPORS, TRAPPC5, TRAPPC6B, TRIM33, TRIP11, TRPM7, TRUB1, TTC33, TTF1, TUBA4B, TWF1, UBA6, UBE2V1, UBE3A, UBLCP1, UBN2, UBR3, UBXN7, UPF2, USP1, USP15, USP16, USP33, USP34, USP8, VIM, VPS26A, VPS54, WDR24, WDR36, XAB2, XPO1, XRN1, YIPF6, ZBTB11, ZBTB41, ZEB2, ZFP91, ZFYVE16, ZMYM6, ZNF148, ZNF24, ZNF518A, ZNF567, ZNF638, ZNF644, ZNF700, ZNF776, ZNF800, ZNF91, ZNF92

Column: 44342_2025_46_MOESM2_ESM.xlsx-Supp_table4-Unnamed_2
Genes (25): ASNSD1, BLOC1S6, CDK1, COL4A2, DDX3Y, DIXDC1, EFEMP2, FBXL7, FSTL1, IKZF1, JAM3, KIF11, LAIR1, MPDZ, MSRB3, NDC80, NIPBL, PCNP, PDCD10, PPP1R12A, SDC2, SELENOF, SEPTIN7, SPART, ZEB1
